Paper: PMC10570276
Source: Rummagene, which extracts columns of genes from supplementary tables. Genes are given as human symbols even where the study used another organism, and not in the table's order.

Column: 41597_2023_2611_MOESM1_ESM.docx-0-TF
Caption: two-dimensional space using uniform manifold approximation and different HPV statuses, as depicted in Fig. **1**  Supplementary figures and table
Genes (29): EP300, FOXA2, ELK1, CUX1, SPI1, FOXP2, JUN, SETDB1, ESR1, REST, E2F1, RAD21, ATF3, GATA1, KDM5B, CTCF, IRF1, CTCFL, TCF3, TAL1, ELF1, RELA, MYC, GATA2, EGR1, E2F6, CEBPB, EBF1, HNF4A

Column: 41597_2023_2611_MOESM1_ESM.docx-0-Gene
Caption: two-dimensional space using uniform manifold approximation and different HPV statuses, as depicted in Fig. **1**  Supplementary figures and table
Genes (21): IL15, IL33R, IL1R2, TNFRSF13B, CXCL8, TNFRSF17, LTB, TNFRSF13C, IL1B, LIF, IL6, FASLG, CD27, CXCL2, LTA, IL21R, OSM, CCL2, IL18, IL2RG, CXCL10

Column: 41597_2023_2611_MOESM1_ESM.docx-0-TF_1
Caption: two-dimensional space using uniform manifold approximation and different HPV statuses, as depicted in Fig. **1**  Supplementary figures and table
Genes (32): ARNT, ETS1, CEBPB, TAL1, FOS, SPI1, SETDB1, KLF4, RCOR1, MAX, EP300, AR, YY1, FOSL1, TRIM28, MECOM, SUZ12, STAT5A, HDAC1, RELA, MYC, ATF3, REST, STAT3, FLI1, MAZ, ERG, MYB, NR3C1, HDAC2, NANOG, IRF1

Column: 41597_2023_2611_MOESM1_ESM.docx-0-Gene_1
Caption: two-dimensional space using uniform manifold approximation and different HPV statuses, as depicted in Fig. **1**  Supplementary figures and table
Genes (25): CXCL2, CXCL10, LTA, LTB, IL15, OSM, IL21R, IL7R, IL1B, CXCL8, IFNG, LIF, XCL2, IL33R, TNFRSF13C, CD27, IL1R2, INHBA, IL18, CCL19, CCL2, CD40LG, IL2RG, IL6, TNFRSF17

Column: 41597_2023_2611_MOESM1_ESM.docx-0-TF_2
Caption: two-dimensional space using uniform manifold approximation and different HPV statuses, as depicted in Fig. **1**  Supplementary figures and table
Genes (35): ATF1, RAD21, MAZ, CREB1, RUNX2, SMC3, POLR2A, BHLHE40, BCL3, CTBP2, ATF3, SIN3A, ZNF263, SMAD3, SAP30, RUNX3, SPI1, ZNF384, CHD1, RBBP5, NOTCH1, TFAP2A, CEBPB, SRF, SMARCB1, TP63, ARID3A, ZBTB7A, CEBPD, SP1, JUN, CTCF, CBX3, TFAP2C, BACH1

Column: 41597_2023_2611_MOESM1_ESM.docx-0-Gene_2
Caption: two-dimensional space using uniform manifold approximation and different HPV statuses, as depicted in Fig. **1**  Supplementary figures and table
Genes (22): CCL19, INHBA, TNFRSF13B, IL7R, OSM, LIF, LTB, CXCL8, TNFRSF13C, FASLG, LTA, IL1R2, IL6, IL21R, IL15, CCL2, IL18, IL1B, CD27, IL33R, CXCL2, IL2RG
